Paper: PMC10716286
Source: Rummagene, which extracts columns of genes from supplementary tables. Genes are given as human symbols even where the study used another organism, and not in the table's order.

Column: Data_Sheet_4.XLSX-Sup_Tab_S2_Doz_to_GERD_SNPs-Unnamed_4
Caption: The preliminary screening and harmonized analysis data are presented in Supplementary Tables S3, **S4**  Click here for additional data file
Genes (5): FAM114A1 LMOD1 KSR2 DOCK4 HCRTR2

Column: Data_Sheet_4.XLSX-Sup_Tab_S4_Ins_to_GERD_SNPs-Unnamed_4
Caption: The preliminary screening and harmonized analysis data are presented in Supplementary Tables S3, **S4**  Click here for additional data file
Genes (21): DPP10 MDGA1 KLHDC8B CUL9 MFSD1 MYO18B ACBD4 NR3C2 GNAO1 CHCHD3 NDUFAF6 PSMC3 MSRA GPR139 NSG2 MLN LRFN5 RASGRF2 FOXP2 MEIS1 ZNF423

Column: Data_Sheet_4.XLSX-Sup_Tab_S5_Mor_to_GERD_SNPs-Unnamed_4
Caption: The preliminary screening and harmonized analysis data are presented in Supplementary Tables S3, **S4**  Click here for additional data file
Genes (23): PIGK CA10 HS6ST3 PCSK2 PDE10A SEC11C EXOC4 PHACTR1 RBBP6 MEF2C DDI2 ATAD2B PCDH15 MEIS2 EIF4G3 HCRTR2 TRPS1 TFEC ZBTB16 PITPNC1 GRB10 CD59 LIN52

Column: Data_Sheet_4.XLSX-Sup_Tab_S7_Dur_to_GERD_SNPs-Unnamed_4
Caption: The preliminary screening and harmonized analysis data are presented in Supplementary Tables S3, **S4**  Click here for additional data file
Genes (12): HACD2 PDE4B FOXP2 BUD13 GNAO1 SHISA6 DAB1 TCF4 SEMA6D KSR2 MAD1L1 PCCB

Column: Data_Sheet_4.XLSX-Sup_Tab_S8_Sno_to_GERD_SNPs-Unnamed_4
Caption: The preliminary screening and harmonized analysis data are presented in Supplementary Tables S3, **S4**  Click here for additional data file
Genes (9): DLEU7 POC5 ADGRV1 SIM1 KCNQ5 UNC5D BCL11B LACTB2 AOPEP

Column: Data_Sheet_3.XLSX-Sup_Tab_S1_GERD_to_OSA_SNPs-Unnamed_4
Caption: The preliminary screening and harmonized analysis data are presented in **Supplementary Tables S3**  Click here for additional data file
Genes (48): ERBB4 CRTC1 CDH13 BCL11A RBM5 TRAF3 DPYD PCDH17 PTPRT PTPRF DCC HTT FTO ADARB1 MAML3 ARHGAP15 LMNB1 TBC1D22B PDE1C SORCS3 SLC39A8 ESR1 SPMIP2 PCDH9 IPO9 B3GLCT MAGI1 TMEM106B JADE2 FOXP2 MAD1L1 MED27 PDE4B RERG ILRUN CELF4 CD200R1L ELAVL2 MPHOSPH9 UNC79 ADGRB2 OPRD1 ADGRA1 DRD2 PGPEP1 HIVEP2 ARPP21 RAB5B

Column: Data_Sheet_3.XLSX-Sup_Tab_S2_GERD_to_Doz_SNPs-Unnamed_4; Data_Sheet_3.XLSX-Sup_Tab_S3_GERD_to_Get_SNPs-Unnamed_4; Data_Sheet_3.XLSX-Sup_Tab_S4_GERD_to_Ins_SNPs-Unnamed_4; Data_Sheet_3.XLSX-Sup_Tab_S6_GERD_to_Nap_SNPs-Unnamed_4; Data_Sheet_3.XLSX-Sup_Tab_S7_GERD_to_Dur_SNPs-Unnamed_4; and 1 more
Caption: The preliminary screening and harmonized analysis data are presented in **Supplementary Tables S3**  Click here for additional data file
Genes (43): PGPEP1 MAD1L1 TRAF3 PCDH9 BCL11A RBM5 CELF4 PDE4B FOXP2 ADGRB2 TMEM106B FTO ELAVL2 ERBB4 ARHGAP15 ARPP21 PDE1C TBC1D22B RERG SLC39A8 DRD2 MED27 DCC CRTC1 UNC79 HTT PTPRF HIVEP2 IPO9 SPMIP2 MPHOSPH9 PTPRT ADGRA1 GRM8 OPRD1 ESR1 JADE2 PCDH17 RAB5B ILRUN SORCS3 LMNB1 MAML3

Column: Data_Sheet_3.XLSX-Sup_Tab_S5_GERD_to_Mor_SNPs-Unnamed_4
Caption: The preliminary screening and harmonized analysis data are presented in **Supplementary Tables S3**  Click here for additional data file
Genes (42): ADGRB2 ELAVL2 GRM8 MPHOSPH9 PTPRF RERG MED27 TMEM106B ARHGAP15 DCC IPO9 HTT PCDH9 CRTC1 RAB5B TRAF3 PTPRT BCL11A PCDH17 UNC79 FOXP2 ESR1 TBC1D22B PDE4B SORCS3 PGPEP1 CELF4 ADGRA1 OPRD1 LMNB1 RBM5 HIVEP2 ARPP21 MAD1L1 PDE1C ILRUN SLC39A8 MAML3 FTO DRD2 JADE2 ERBB4
